Gene lists read by software from the paper's tables and supplementary files (Rummagene). Names were converted to human gene symbols, whatever the organism studied; row order is not kept.

Genes (48): ALAS2, ALOX15, ANK1, ATF3, BCAT1, CSF1R, CXCL10, DEFA4, DMTN, EGFL7, EGR3, EMID1, EPS8, FAM20A, FMNL2, FOSB, FZD1, GAS2L3, GCLC, HBA1, HBA2, HBB, HK3, HSPG2, INHBA, LCN2, LDLRAD3, LTF, MELTF, MMP8, MYCN, NEURL1, NOTCH3, NPTX2, NRARP, PAPSS2, PDZK1IP1, PPM1N, RAB39A, RUSC2, SELENBP1, SHANK3, SLC4A1, SNCA, STARD8, STRADB, TRIM58, TTYH2
Column: FEB4-13-60-s003.docx-0-Gene_Symbol
Caption: LDGs were similar substantially regardless of the presence of SARS‐CoV‐2 (Fig. 4A and Tables **S1–S4**)  Table S1. Highly Significant DEGs in NDGs incubated with Mock (n3) compared to LDGs incubated with Mock (n3) (Top50). Table S2. Highly Significant DEGs in NDGs incubated with Mock (n3) compared to LDGs incubated with SARS‐CoV‐2 (n3) (Top50). Table S3. Highly Significant DEGs in NDGs incubated with SARS‐CoV‐2 (n3) compared to LDGs incubated with Mock (n3) (Top50). Table S4. Highly Significant DEGs in NDGs incubated with SARS‐CoV‐2 (n3) compared to LDGs incubated with SARS‐CoV‐2 (n3) (Top50)  Click here for additional data file

Genes (47): ALAS2, ATF3, BCAT1, CKB, CNTLN, CSF1R, DAGLA, DEFA4, DMTN, EGFL7, EGR3, EMID1, EPS8, FAM20A, FMNL2, FOSB, FZD1, GAL3ST4, GAS2L3, GCLC, HBA1, HBA2, HBB, HBM, HEMGN, HK3, HSPG2, INHBA, ITGA9, LCN2, LTF, MMP8, NEURL1, NOTCH3, NRARP, NRIP3, PAPSS2, PDZK1IP1, RETN, SELENBP1, SHANK3, SLC4A1, SNCA, SPINK1, STARD8, TRIM58, TTYH2
Column: FEB4-13-60-s003.docx-1-Gene_Symbol

Genes (46): ALAS2, ANK1, BCAT1, CD300C, CEACAM6, CSF1R, CXCL10, DMTN, EGFL7, EGR3, EMID1, EPB42, EPS8, FOSB, GAS2L3, HBA1, HBA2, HBB, HK3, INHBA, L1TD1, LCN2, LGALS12, LPL, LTF, LYPD2, MMP8, MS4A4A, MYCN, NEURL1, NOTCH3, NPTX2, NRARP, P2RX7, PAPSS2, PTX4, RAB39A, RBKS, SELENBP1, SHANK3, SLC4A1, SNCA, SPP1, STARD8, TRIM58, VENTX
Column: FEB4-13-60-s003.docx-2-Gene_Symbol

Genes (47): ALAS2, BCAT1, CD300C, CEACAM6, CSF1R, DAGLA, DMTN, EGFL7, EGR3, EMID1, EPB42, EPS8, FAM20A, FOSB, GAL3ST4, GAS2L3, GLA, HBA1, HBA2, HBB, HBM, HEMGN, HK3, HPGDS, INHBA, L1TD1, LCN2, LPL, LTF, LYPD2, MS4A4A, NEURL1, NOTCH3, NRARP, P2RX7, PAPSS2, PDZK1IP1, PPP1R17, RBBP8, SELENBP1, SHANK3, SLC4A1, SNCA, SPINK1, SPP1, TRIM58, VENTX
Column: FEB4-13-60-s003.docx-3-Gene_Symbol

Paper: PMC9808587
